Paper: PMC6345698 (part 2 of 2)
Gene lists read by software from the paper's tables and supplementary files (Rummagene). Names were converted to human gene symbols, whatever the organism studied; row order is not kept.

Column: Table_10.XLSX-1-List_of_genes_-_our_study
Genes (74): ZC3H6, MT-ND3, ZNF208, ACTA1, ATP10B, SLC24A3, NT5C3B, PI15, MXRA8, POU6F2, VLDLR, IRF2, BID, CTPS1, PPP1R17, SMIM24, THNSL2, PARP12, ATP8B3, ZNF257, ATP12A, HTR7, MARS2, TMEM220, PITRM1, RDM1, PLCB1, FLRT2, ZFHX4, ZFP30, KCNMA1, ELAVL4, CEP112, WDR72, TOE1, MATN2, NANOGP8, HSH2D, C3, U2AF1, NDFIP1, MEIOB, EFCAB13, CNTNAP3B, PIK3R1, TGFBI, BBS2, GRTP1, ZP3, ARHGAP8, LHFPL6, TRIM69, SUSD5, CDC42EP5, HTT, XDH, ALG10B, PRKN, NOXA1, RUMY3, TRPV4, SLC5A6, KLK5, ACKR3, GSTM5, RFTN2, AGAP9, DPYSL4, C1orf94, ACSM3, IFIH1, ZNF728, XRRA1, OTOGL

Column: Table_10.XLSX-1-Unnamed_5
Genes (148): ZNF257, PRPF19, MT-CO1, DHTKD1, NT5C3B, TRIM69, LMCD1, EYA2, GOLGA8A, TTC13, CALCRL, KCNMA1, TMEM220, XRRA1, RDM1, SULT1A1, CBLC, NUDT18, TIMP4, BCAS3, PDCD6IP, TDRD5, MEIS3, ZNF578, ANXA2, CYP27A1, EPS8L2, ATP12A, NPY1R, SUSD5, UTP20, PARP12, CEBPA, EFCAB13, WDPCP, ZNF662, SLC39A14, ALG10B, MYH2, ANO6, XDH, RUMY3, ZNF165, MT-ND3, ADRB2, ABCA5, THNSL2, XKR4, LTBR, GRTP1, TMC4, LHFPL6, SCRN3, SYCP2L, FBXL16, MEIOB, FBN1, DDIT4, GADD45B, ZNF208, GDF15, MTARC1, SPATA18, PDPR, PDGFB, AGPAT3, RPSA2, OTOGL, SLC24A3, TRPV4, MAGEL2, MANEAL, RHOU, SLC1A6, BBS2, PI15, S100A11, NOXA1, NECAB1, PLCB1, RFTN2, FBXO25, RASD1, ZNF728, AFP, HMGCL, GARIN5A, ZFP30, DPP7, CNTNAP3B, GLDN, CDKN1A, NDFIP1, MATN2, MCM10, ICA1L, METRN, PAM, DDB2, PLA2G6, FOSL1, CDC42EP5, PHLDA3, FLRT2, M1AP, ANGPTL4, H3C3, HMGXB4, ACKR3, MCM5, ELAVL4, ONECUT1, RIPOR2, HSPA5, TNN, CDH7, C3, RRP36, IL1RAP, NDN, LOXL3, IER5L, RNF20, FBXO9, LPL, GOLGA8B, NANOGP8, H2BC3, PLA2G4C, GDPD5, TMEM64, ZFP57, POU6F2, ALS2, C1orf216, DHRS2, STAC, APOBEC3B, PRKN, DCHS2, GALNT6, NHLH2, CA12, ZFHX4, ANK1, H1-1, PIWIL2, RAD51

Column: Table_10.XLSX-1-Unnamed_6
Genes (156): LIMCH1, XDH, TRIM69, ZNF471, ZNF208, PCDHB16, MEST, TEC, BBS2, FAM86B1, NANOGP8, SLC9A8, OTOGL, PCK2, FRY, ZFHX4, PIK3IP1, LIF, PSMB8, INPP5D, PACSIN3, RFTN2, PI15, RDM1, FOSL1, RUMY3, TNFRSF10D, PARP12, STK39, WDR97, ARFGEF3, KNOP1, PLCB1, PLK2, LPIN1, SCARF1, FLRT2, PPP1R16B, FDXR, PCCB, MAMDC4, H2AC25, TLCD1, MUC19, DOCK10, ACSM3, EIF2S3B, ADGRE5, C3, CEP112, POU6F2, LCMT2, LRRC4, MT-ATP6, PCDHB5, TSTD1, IFIT1, ANKRD17, ADAMTS1, ECHDC3, PHYHIP, PHLDA3, ZNG1A, LGI4, APOBEC3B, ZFP30, VWCE, HECA, CCND1, MXRA8, H2BC26, TSPAN11, H2AC15, TRIM22, PCDHA9, TAF4B, U2AF1, ANK1, PRKCQ, FOXJ1, PITRM1, IFT122, EMILIN1, ENTR1, SMIM24, ZNF257, NAPRT, RPH3AL, HLA-DRA, PLEKHO1, PPM1K, RBMS2, MEIOB, DBT, GDF15, IFITM3, DMAC2, OVGP1, WDR72, KLK5, MACROH2A2, HTR7, PIK3R1, TNFRSF10C, ALG10B, BPNT2, POLR2J3, TP53I11, JAK1, AGAP9, DYNC2I2, GALE, NDUFAF8, NHLH2, RSRC1, LMOD1, SLC24A3, SPTLC2, GPR108, RCN3, RPS27L, GSTM5, MATN2, VLDLR, SLC5A6, PEX6, AEN, RASD1, BAX, TGFBI, DDB2, BTG2, HSH2D, NR1I2, FSAF1, ZDHHC11B, SPATA18, TP53, ELK4, KLHL24, ERBB3, ZMAT3, UVRAG, ATP10B, SDC1, LIMA1, LDAF1, CREBRF, CNTNAP3B, DENND2D, CDKN1A, XRRA1, BBS9, IQCB1, PLA2G3, TNFRSF10B

Column: Table_10.XLSX-1-Overlapping_genes
Genes (702): CEBPA, PRRT2, TRIL, COLEC12, TBC1D2B, ATP1A2, CMIP, ANGPTL4, DCLK1, PCDH18, MAP6, LRRN1, ARHGAP33, PRDX6, IQGAP2, MEGF10, YAP1, AHNAK, SCAMP5, SDC4, ADD2, P4HA2, ENC1, HADHA, PRRX2, NEFM, CD200, ATG9B, GNG2, UGDH, BNC1, NELL2, VGLL3, MAP3K9, CASZ1, SYT7, PITX2, FBN1, DDX25, KCNJ5, ACTC1, NRXN1, PPP1R14A, CFL1, MFAP5, PHYHD1, JARID2, MAGI2, FCGRT, NEU4, KLHL21, UTRN, SFN, MGAT4A, ITGA8, DPYSL5, TRIM38, THSD7A, GCA, LGALS1, ADAMTS5, HSPB1, ARSJ, DEPTOR, CELSR2, CFB, ADAMTS1, NNMT, FRZB, CCDC69, CDH11, CAVIN1, DAAM1, CD248, CALCRL, ITGA11, SOX11, TLN1, SLC9A9, HAPLN3, NECAB3, SETD7, SNAI1, LINGO3, NGEF, ABAT, GRIN2D, PDGFB, MLLT11, HOOK1, SLC1A2, HSPA2, LBH, WASF1, DOK4, F2RL2, SIX1, MCF2L, GNAZ, STK32B, SNAI2, RPL29, TSPOAP1, FBLN2, GRB7, FJX1, NOS3, NKAIN2, EMILIN3, RTKN, FABP3, MTMR7, SERPINF1, DDR2, KCNB2, EIF2S1, BHLHE40, WWC1, SSPN, TSPAN13, EPHB1, COL21A1, STX1A, EYA1, SCN8A, ENPP2, DNM1L, MFAP2, SYT11, DRD2, RGS4, ATF5, ESYT1, WHRN, GXYLT2, IKZF2, TEAD2, PPP2R2B, PRPH, CSE1L, SHTN1, MVP, PSMD5, TLCD4, ALDH1A3, SESTD1, NTM, PXYLP1, NKAIN1, PSD2, MYLIP, RSPO1, TRIM9, OLFML3, SLC8A1, MMP13, SYNJ2, EYA4, EFNB2, PKIA, CHML, TUBB2B, GRIP1, CHRNB2, MAP2, CALHM5, NOVA1, DNER, ZCCHC24, GABRB3, LRATD2, WIF1, PRDX3, TEAD4, MSRB3, NPNT, COMT, KANK4, LRP8, FRMD6, DENND2A, BRSK2, NRGN, SMOC2, LINGO1, ZSWIM5, SGCD, FKBP10, DLG4, SPP1, RCOR2, COL4A1, KLHL14, RASGEF1B, GPM6A, VEPH1, CUX2, GPR160, CAMK4, TRAM2, COL6A3, LIX1, COL3A1, POU3F1, NAV2, ANXA6, NCAM1, MATN2, SLIT1, KIF21A, SOX2, COL5A2, SULT4A1, CYP2S1, NDRG4, CTNND2, VILL, RASD2, TRPS1, RND2, PALM2AKAP2, ACBD7, CHRD, PPM1E, NID1, EPS8L2, CSRNP3, NXPH3, CACNG4, PAQR9, CRISPLD2, FZD3, GFOD1, EMILIN1, PXN, GPRIN1, TUBB3, IMPA2, HSPG2, CAP2, MT2A, B3GALNT1, ERC2, SERPINA3, ADGRD1, RCN3, SPATS2L, GDPD5, DUSP8, RPP25, PARP9, CMKLR1, NEK9, TMEM64, NQO1, SLC4A8, GPRIN3, STAT6, ATP8A1, PEA15, PTPN5, CCDC136, ABCA8, XRCC5, ENPP1, COL6A2, TMOD2, OTX1, B3GALT2, CDC25B, HTRA1, MARK1, FUT5, CRTAP, PTPRG, S100A4, THBS1, KREMEN1, TMEM38B, TUB, GRN, ADCY7, POU3F3, ATP9A, SDC2, C1R, CSPG4, TPM1, CYP1B1, CA12, IRS2, CACNA1E, SEC11C, ONECUT2, MEIS1, LYPD6, SMPD3, DOP1B, APBB2, CCDC33, ECEL1, GMDS, RAB3IP, FBLN1, ATP6V1G2, KCNC1, SRGAP3, NRXN2, TGFB3, L1TD1, ANXA3, TMEM170B, GAS1, HCN4, ITIH5, LMTK3, DUSP1, HMGCS1, RTN4, EDA, SMTNL2, BIN1, ZNF471, LIN28B, MGAT5B, LHFPL2, GLT8D2, ZIC2, ARNT2, ALDH5A1, ELOVL2, RECK, ACTN4, SCPEP1, DNAJB5, TNS2, LMO3, RAD51, PGK1, FBN2, BOC, TARS1, RAB3B, ANGPTL2, TSHZ3, LIMA1, IGDCC3, GLB1L2, WNT7B, ONECUT1, PRND, FZD4, TNFAIP6, ENO2, HGF, NALCN, MSTN, PYGM, FOSL2, PLCD4, ADAMTS12, ARFGEF3, ADAP1, EXO1, F11R, SEMA3D, ROR2, NPTXR, HAS2, COL1A2, TMTC1, KBTBD11, COL1A1, ST8SIA1, CACNA1I, PDLIM4, OLFML2A, PKDCC, RTN1, GSTO1, ATP8B3, MOCOS, HBEGF, SEMA3G, CORO2B, CTNNA2, CFH, ATAT1, CXADR, SH3D19, CCDC88B, SHISAL1, SIX4, ELAVL3, POU2F2, FAT3, KIF21B, RARS1, CADPS, KLF5, XIRP1, ASRGL1, NIBAN1, FOXO1, DUOX1, S1PR1, MRC2, TWIST1, ATP1B1, SLC1A6, LDLRAP1, PGF, NRXN3, VSX2, SHC3, CHRNB4, LIFR, FLRT2, CCDC8, TMEM119, MN1, EFHD2, EIF3E, RBP1, PDE4A, AXL, TBX15, HSPH1, TRIM2, BMERB1, ITPR1, IGF2R, PHYHIP, DLL1, CITED2, BDKRB2, MYEF2, SLC24A2, MYH3, LHFPL6, SLC43A2, TBX3, RND1, PARVA, VCAN, COL5A1, ADGRG6, PLCH1, COX6B2, VEGFA, SH2D3C, GRIA4, OGN, CCDC88C, GPC2, COL16A1, OLFM1, MMP15, ZNF667, MYCN, ADARB2, ID3, RASSF4, ME3, RPS6KL1, LRRN4CL, PRRX1, IMPDH2, ANXA11, NRP2, MME, ARHGAP6, CYTL1, MAPK8IP2, AMIGO1, MYOF, ZNF540, GUCA1A, ANXA2, MAST1, CRMP1, ADAMTS9, KCNIP1, INSM1, ALDH9A1, KCNJ4, BMP5, MFAP4, JDP2, EHD2, PDXP, KIF1C, ARPP21, BNC2, COL5A3, BARX1, LAMC1, RUSC2, MAP1B, COL24A1, ADGRA2, SYN3, SNX10, RRBP1, PLEKHG4B, KCNS3, DOCK4, SLC7A11, SORBS2, RASSF3, SPON1, NIPAL4, ARHGDIG, ITGB1, PLIN2, DLK1, TMEFF1, COL23A1, NETO2, CDH2, FOXC1, NEDD9, SELENBP1, MAPK11, LHX8, RIOX2, ARHGAP24, PTPRZ1, SIRPA, SYT1, FAS, S1PR2, LONRF2, CNTN1, BLCAP, FXYD3, MMP14, PALMD, PDZD7, RARG, BNIP3, CAMKV, GPX8, EVL, PRKAR2B, ANKRD46, KAZALD1, TBX1, EMILIN2, GORASP2, IL4R, ACOT7, RIC3, MAN1A1, CLDN19, IL11RA, ICMT, SERTAD3, ACACA, VAMP2, WSB1, EPS8L1, S100A11, JAK3, DSE, ATRNL1, INA, LPCAT3, SHANK1, RNASE1, ETS1, NFATC4, MAGI1, PLAGL1, RHBDL3, PLPP3, ATP1A3, KIF5C, PCDH17, RERG, ANPEP, MGP, CLEC1A, P3H2, BACH2, DKK2, MAPT, ARHGAP21, RASGEF1A, BSN, SEMA4G, MMP16, EDN1, IQSEC3, CYRIA, DOK5, HK1, ZYX, TMEM145, PXDN, GIPR, NEFL, DDAH1, GDF6, P3H1, SLC25A24, SLC2A3, DCLK2, EFEMP1, PMP22, MYO5A, LOXL1, SCG3, CHODL, SOX1, CTSK, SRRM4, DCTN1, SLC7A2, MMP2, IL1R1, CD63, DUOX2, JPH1, MSI1, ELN, MGAT5, DLL3, JPH2, CAMK2N2, PTGIS, MEST, PRLR, ITPRIPL2, SPRING1, SRCIN1, SOX21, EEF1D, MCM7, KISS1R, SPATA13, PPP1R14C, NID2, ATP1B2, EPHA4, MYL6, MYL12A, COL12A1, FAM131B, SOX5, CCDC80, WNT5A, VIM, RIN3, CDH6, CERCAM, FBXL16, ADGRB3, CELSR3, MYC, BAIAP2L1, ANTXR1, EDNRA, OLFML1, PRDX1, AHR, FCHO1, RAD52, LPAR2, ST8SIA2, ZNF502, COL6A6, KLF4, COL25A1, ELFN2, CD44, C1orf21, LPAR1, DAAM2, GPX1, PDK4, FABP7, SLAIN1, LRRN3, CXXC4, SKOR1, LRRC7, BMP1, RAB11FIP4, EIF3F, LOXL2, SPSB4, EFEMP2, RAB3C, MSX1, GAP43, TNS3, HOXB13, CCDC3, YPEL4, TRIM71, TRPV4

Column: Table_10.XLSX-1-Unnamed_15
Genes (20): RFTN2, ATP8B3, PI15, MXRA8, MATN2, ZC3H6, SLC24A3, POU6F2, C3, KCNMA1, FLRT2, XDH, TGFBI, ALG10B, WDR72, PLCB1, LHFPL6, TRPV4, TRIM69, VLDLR

Column: Table_10.XLSX-1-Unnamed_16
Genes (7): ELAVL4, FLRT2, ATP8B3, MATN2, TRPV4, ARHGAP8, LHFPL6

Column: Table_10.XLSX-1-Unnamed_17
Genes (5): LHFPL6, FLRT2, MATN2, TRPV4, ATP8B3

Column: Table_10.XLSX-1-Unnamed_18
Genes (62): TMEM64, ANGPTL4, DDB2, LMCD1, FBN1, POU6F2, FLRT2, SLC1A6, EPS8L2, GDPD5, MATN2, CA12, IER5L, ANK1, PI15, AGPAT3, DHTKD1, SLC24A3, FBXL16, RRP36, HMGCL, TRIM69, STAC, GADD45B, ABCA5, UTP20, SULT1A1, MCM10, LHFPL6, RHOU, IL1RAP, GALNT6, PLCB1, S100A11, DDIT4, MEIS3, ZNF578, PDGFB, SLC39A14, TRPV4, RFTN2, XDH, CEBPA, ZFP57, HSPA5, ONECUT1, LOXL3, LPL, RIPOR2, CALCRL, C3, KCNMA1, ANXA2, NPY1R, ALS2, MANEAL, BCAS3, CDKN1A, ALG10B, PRPF19, GDF15, LTBR

Column: Table_10.XLSX-1-Unnamed_19
Genes (28): RASD1, ONECUT1, RAD51, TRPV4, MATN2, S100A11, TMC4, SLC1A6, FLRT2, GDPD5, TMEM64, CALCRL, ADRB2, ELAVL4, ANO6, ANXA2, MAGEL2, PDGFB, ANGPTL4, MYH2, H1-1, CA12, NHLH2, CEBPA, FBXL16, FBN1, LHFPL6, EPS8L2

Column: Table_10.XLSX-1-Unnamed_20
Genes (18): ANXA2, MATN2, ONECUT1, PDGFB, GDPD5, FBXL16, FLRT2, LHFPL6, TMEM64, S100A11, EPS8L2, FBN1, SLC1A6, ANGPTL4, CA12, CALCRL, CEBPA, TRPV4

Column: Table_10.XLSX-1-Unnamed_21
Genes (47): PLCB1, MATN2, TGFBI, LIF, IFT122, PHYHIP, TRIM22, FLRT2, TSPAN11, TP53, ANK1, PEX6, C3, MEST, PIK3IP1, DDB2, LIMA1, SLC24A3, EMILIN1, LIMCH1, HECA, XDH, ALG10B, POU6F2, TRIM69, BBS9, RCN3, LRRC4, FDXR, ADAMTS1, ZNF471, LMOD1, BTG2, PLK2, PI15, TNFRSF10D, CCND1, SCARF1, MXRA8, MACROH2A2, LCMT2, RFTN2, IFITM3, CDKN1A, LGI4, DENND2D, GDF15

Column: Table_10.XLSX-1-Unnamed_22
Genes (16): EMILIN1, LIMA1, ADAMTS1, MACROH2A2, MATN2, FLRT2, RCN3, TP53, PPP1R16B, FRY, MEST, PHYHIP, NHLH2, PACSIN3, ZNF471, RASD1

Column: Table_10.XLSX-1-Unnamed_23
Genes (11): TP53, MACROH2A2, ZNF471, PHYHIP, RCN3, LIMA1, FLRT2, MATN2, EMILIN1, MEST, ADAMTS1

Column: Table_10.XLSX-1-Unnamed_24
Genes (14): ETV4, CCM2L, LEFTY2, HSPA2, IGF2, ZFP42, HENMT1, UQCRFS1, TSPYL5, CRYZ, TBX1, CCL26, ECEL1, LRRTM1

Column: Table_10.XLSX-1-Unnamed_25
Genes (7): ZNF257, WDR72, TGFBI, VLDLR, ZNF208, ATP8B3, BID

Column: Table_10.XLSX-1-Unnamed_27
Genes (13): ZFP57, STAC, ANXA2, RIPOR2, CALCRL, GADD45B, S100A11, ANK1, ZNF257, ANGPTL4, ZNF208, H1-1, CDKN1A

Column: Table_10.XLSX-1-Unnamed_29
Genes (14): ZNF208, VLDLR, DENND2D, WDR72, ZNF257, PLK2, TP53I11, BBS9, TGFBI, CDKN1A, ANK1, ZNF471, ECHDC3, TRIM22

Column: Table_10.XLSX-1-Genes_reported_more_than_once
Genes (120): GPR37, EPHX2, NDRG4, EMILIN1, LHX2, GABRB3, STING1, TNNT2, PTGS1, IFI16, PMEL, F11R, CHRND, GLRB, COL16A1, HRH2, ITGA10, COL3A1, MMP2, COL25A1, SCRG1, CRYZ, MME, MMP9, ABCG2, CREB5, SAT1, COL6A6, TFAP2C, PRKAR2B, ITGA11, COL6A3, ADGRV1, SEMA4D, FZD4, FZD8, CYGB, FZD1, BEX2, SALL1, SYNM, RIN2, UBASH3B, RAC2, EPHA3, NFIB, CMKLR1, WDR72, HAPLN1, B3GALNT1, DYSF, SP140L, CSRP1, PAK1, PLCE1, MAFB, COL12A1, EMX2, RPL39L, COL6A2, RPS4X, TP63, FOSL2, PSEN2, SGCA, PSAT1, DDR2, CALCRL, HSPA2, LPL, VWA5A, STK26, EPHB1, CD44, MGMT, GPR160, NUAK1, OLFM1, CELSR3, CDKN2A, ISL1, HTR2A, PLCB1, COL4A2, PAX6, PRICKLE1, ARHGAP18, MAP2K6, IFI44, ACSL4, IGSF5, ADGRA2, DLK1, BACH2, ALX4, COL24A1, DCDC2, EPHA7, F2RL2, EYA4, ERRFI1, TBL1X, WFIKKN1, MYH8, TBX1, APBB2, COL4A1, SEMA3E, CAMK2N1, COL15A1, COL5A1, CHRFAM7A, ABCA8, TMEM62, ATP2A1, UCHL1, RAB3C, CELSR2, IFI30, COL6A1

Column: Table_10.XLSX-1-Unnamed_33
Genes (56): AP3B1, EMILIN2, MFAP2, FBLN1, DCN, PTPRN2, COL14A1, ADORA2A, FABP6, LAMB1, COL3A1, GRN, EMILIN1, B4GALT1, CREB3L1, THBS1, ANXA1, ANXA2, MMP14, COL4A1, FAM120A, ANGPTL4, COL21A1, PLAGL1, COL5A1, MMP2, ALDH1A3, AK1, GPC2, NPNT, COL16A1, AHNAK, DDR2, IRS2, TMEM119, ITGA11, FABP7, S100A11, ELN, ANTXR2, ANTXR1, EPHB4, PCSK1, RARG, TSKU, ASS1, BICC1, COL6A3, PXYLP1, ADAMTS9, LAMA2, TUBB3, GAD1, FN1, COL12A1, PARVA

Column: Table_10.XLSX-1-Unnamed_34
Genes (87): KHDRBS3, CASP8, CAT, HSD17B10, GRPR, HM13, CDH6, PCYOX1, HADH, GLT1D1, NLRP12, LEFTY2, PRKCZ, ALPG, ZNF280D, S100A4, DRC11, LY6H, SEMA6D, GPD2, OTX1, AP2B1, GSR, AGGF1, CCL26, ECEL1, ADM, IZUMO2, ATF7, ARRB1, CDKN2B, GPC3, AP2A2, SH3BGR, LRFN5, AP2M1, PLAGL2, S100A6, RFC4, H1-1, MSH2, FKBP11, PCDHGA10, COMT, AASS, MYO19, HAS2, CCM2L, ABHD12B, AJAP1, CPT1A, HLA-DQB1, LYNX1, LCP1, ADH5, SLC7A5, HENMT1, HSD17B4, POU5F1B, ANKLE1, ICA1L, ACAT1, HSPA2, MME, RFC2, ECHS1, RARRES2, MSH6, NEDD9, CFLAR, PCDHGB7, SDK2, CRYZ, ECHDC3, SUCLG2, ALDH7A1, IGF2, CSRP1, MAGEA4, PCDH11X, DLD, CNR1, ETV4, LRRC61, LRRTM1, CLU, PCDHGA2

Column: Table_1.XLSX-Arkusz1-Symbol
Caption: reaction volume. Reaction mix included 250/125 nM primers. Primers are listed in Supplementary Table **S1**  A list of primers used for qPCR validation of RNA-seq results. All primer pairs were designed in Primer3Plus web program  Click here for additional data file
Genes (20): MEIOB, PHLDA3, OTOGL, PARP12, C3, CDKN1A, H3C3, PIWIL2, CNTNAP3B, TRIM22, RIPOR2, XDH, ZFP30, PDGFB, COG5, GAPDH, NAP1L4, LTAP1, TP53, WDR72

Column: fncel-12-00528.nxml--Symbol
Caption: downregulated and 76 upregulated. In HD71Q iPSC lines 198 differentially expressed mRNAs were identified (6**4**)  List of 30 the most dysregulated mRNAs in HD109Q iPSC lines compared to control linesENSG00000277918ENSG00000124762ENSG00000174307ENSG00000175548ENSG00000141510ENSG00000180574ENSG00000248498ENSG00000231007ENSG00000265185ENSG00000168918ENSG00000228526ENSG00000255192ENSG00000205592ENSG00000227827ENSG00000087088ENSG00000250337ENSG00000229150ENSG00000274276ENSG00000135605ENSG00000165899ENSG00000173295ENSG00000248632ENSG00000223509ENSG00000185880ENSG00000163071ENSG00000251095ENSG00000181026ENSG00000181201ENSG00000064042
Genes (15): INPP5D, BAX, TP53, NANOGP8, ALG10B, LIMCH1, MUC19, AEN, PHLDA3, CDKN1A, OTOGL, SPATA18, TEC, EIF2S3B, TRIM69

Column: fncel-12-00528.nxml--Ensembl_gene
Genes (16): TRIM69, PHLDA3, BAX, LOC102724560, TP53, TEC, AEN, SPATA18, CDKN1A, NANOGP8, MUC19, OTOGL, EIF2S3B, INPP5D, ALG10B, LIMCH1
